Paper: PMC13713559
Gene lists read by software from the paper's tables and supplementary files (Rummagene). Names were converted to human gene symbols, whatever the organism studied; row order is not kept.

Column: 41375_2026_3099_MOESM1_ESM.pdf-15-IDH1
Genes (6): ASXL1, FLT3, IDH1, NPM1, RUNX1, TP53
